Paper: PMC8892102
Source: Rummagene, which extracts columns of genes from supplementary tables. Genes are given as human symbols even where the study used another organism, and not in the table's order.

Column: fcell-10-833127.nxml--Symbol
Caption: mitochondrial dysfunction in MitoPPX cells, when compared with Wt samples (grey z-score = NaN, **Table 4**)  List of the proteins and metabolites found altered in the mitochondrial dysfunction pathway in MitoPPX cells compared to Wt (meta-analysis conducted by IPA software). Table shows increase (log2FC > 0) or decrease (log2FC < 0) of different proteins and metabolites involved in the canonical pathway of mitochondrial dysfunction in the meta-analysis. FDR: False Discovery RateAdenine-riboflavine dinucleotideATPCOX6CCOX7A2COX7CGlutathione disulfideNADHNDUFA4SDHCTXN2
Genes (7): ATP8A2, COX6C, COX7A2, COX7C, COXFA4, SDHC, TXN2

Column: fcell-10-833127.nxml--Upstream_Regulator
Genes (7): APBB1, CST5, GLIPR2, HNF4A, KDM5A, MED28, TP53
